Paper: PMC12022269
Source: Rummagene, which extracts columns of genes from supplementary tables. Genes are given as human symbols even where the study used another organism, and not in the table's order.

Column: 41598_2025_98386_MOESM1_ESM.docx-0-Gene
Genes (6): PCNA MSTN MYOD1 MYOG MUTYH GAPDH
